Paper: PMC8164836
Gene lists read by software from the paper's tables and supplementary files (Rummagene). Names were converted to human gene symbols, whatever the organism studied; row order is not kept.

Column: peerj-09-11496-s003.docx-0-Gene_Symbol; peerj-09-11496-s004.docx-0-Gene_Symbol
Caption: and TCN1 were significantly down-regulated, which were consistent with our integration analysis (Fig. 4; **Table S2**)  The differential expression of seven genes in GSE39262 dataset  Click here for additional data file
Genes (7): CAMP CXCL12 CYP4F3 LTF NETO2 TCN1 TMT1A
